Paper: PMC5630307
Gene lists read by software from the paper's tables and supplementary files (Rummagene). Names were converted to human gene symbols, whatever the organism studied; row order is not kept.

Column: oncotarget-08-64999-s002.xlsx-Sheet1-Gene
Caption: 46% and further details of these alterations are shown in Supplementary Figures 1–3 and **Supplementary Table 2**
Genes (17): APC ARID1A ATM BRAF CDKN2B CTNNB1 ERBB4 FBXW7 KRAS NOTCH3 NRAS PIK3CA PTEN RET SMAD4 TCF7L2 TP53

Column: oncotarget-08-64999.nxml--Mutations
Caption: were used in the HyperPlus kit (KAPA Biosystems) to generate sequencing libraries. Libraries from 2–**3**  Genes included in the targeted capture panelCDKN2A/BHRASNRASTCF7L2IGF1/2
Genes (6): AKT1 ALK CTNNB1 KRAS PDGFRA TP53

Column: oncotarget-08-64999.nxml--Unnamed_1
Caption: were used in the HyperPlus kit (KAPA Biosystems) to generate sequencing libraries. Libraries from 2–**3**  Genes included in the targeted capture panelCDKN2A/BHRASNRASTCF7L2IGF1/2
Genes (8): APC CCND1 DOCK2 FGFR2 JAK3 MET PIK3CA UGT1A1

Column: oncotarget-08-64999.nxml--Unnamed_2
Caption: were used in the HyperPlus kit (KAPA Biosystems) to generate sequencing libraries. Libraries from 2–**3**  Genes included in the targeted capture panelCDKN2A/BHRASNRASTCF7L2IGF1/2
Genes (7): ARID1A EGFR KIT MST1R PTEN RET VHL

Column: oncotarget-08-64999.nxml--Unnamed_3
Caption: were used in the HyperPlus kit (KAPA Biosystems) to generate sequencing libraries. Libraries from 2–**3**  Genes included in the targeted capture panelCDKN2A/BHRASNRASTCF7L2IGF1/2
Genes (7): ATM EGFR ELMO1 KRAS PIK3CA RET ROS1
